Paper: PMC10619813
Source: Rummagene, which extracts columns of genes from supplementary tables. Genes are given as human symbols even where the study used another organism, and not in the table's order.

Column: pone.0293579.s001.xlsx-Supplementary_2-Unnamed_3
Caption: (XLSX)  Click here for additional data file
Genes (586): A4GALT, ABCC1, ABCD4, ABTB2, ACSL5, ADAM19, ADAM32, ADAMTS14, ADCY6, ADGRB2, AKNA, AKT2, ANKRD34A, ANKRD42, ANKRD44, ANKZF1, ANO1, ANP32B, APBB3, APOB, AQP10, ARHGAP10, ARHGAP22, ARHGAP39, ARL4A, ARMCX4, ARPC2, ASL, ATF7IP2, ATL2, ATP6V0C, B4GALNT3, BABAM2, BACE1, BBS4, BCLAF1, BCOR, BMPER, BORA, BSN, C17orf67, C1QTNF1, C1QTNF3, CACNA1A, CACNA1E, CALD1, CAPNS1, CARD10, CARD11, CARMIL1, CAST, CCDC102A, CCDC138, CCDC171, CCDC63, CCDC92, CCKBR, CCNC, CCSER2, CCT2, CD164, CD1B, CDK20, CDKN2C, CEBPE, CEP128, CEP250, CETP, CFAP44, CHD4, CHGB, CHMP2A, CHST15, CHTF18, CIMAP3, CIRBP, CLPTM1L, CLTCL1, CNIH4, COL11A2, COL1A1, COL21A1, COL9A2, COPS2, COQ6, CORO1B, CPXM1, CRB2, CREB3L3, CREBBP, CRHR2, CSMD1, CSMD3, CSPP1, CSTF3, CSTPP1, CTC1, CTNNA1, CTNNA3, CTNNAL1, CTNND2, CUBN, CUL2, D2HGDH, DBX2, DCAF4, DCAF8, DCBLD2, DCD, DCK, DDB2, DDX11, DDX55, DEFB119, DIAPH3, DIO1, DIP2A, DIP2C, DLGAP3, DLGAP5, DMP1, DNAH5, DNAJC10, DNAJC13, DNM2, DNM3, DNMT1, DOCK3, DPF1, DTHD1, DUSP8, DYNC1H1, E2F6, ELOVL2, EML5, EN2, ENAH, EPN1, EPS8L1, ERCC6, ESYT1, ETFBKMT, ETV7, EXOC1, EXOSC9, EXPH5, EYA1, F12, F8, FAM149A, FAM162B, FAM193A, FAM240C, FAM81A, FAM81B, FBLN1, FBLN5, FBXO15, FBXW9, FDPS, FLAD1, FMC1-LUC7L2, FMR1, FNIP1, FOXN3, FSIP2, GABRA4, GALNT12, GASK1A, GASK1B, GCK, GCNT1, GCNT7, GEMIN4, GHITM, GLS2, GNA15, GOLGB1, GOLPH3, GP1BB, GPBP1L1, GPI, GPR143, GPR174, GREB1L, GREP1, GRHL3, GRIN3B, GRSF1, GTPBP4, H2BC9, HCN1, HCRT, HEATR1, HEBP2, HELLS, HERC2, HGSNAT, HIRIP3, HLA-DRB1, HLA-E, HNRNPA1, HNRNPU, HOXC13, HS6ST1, HSD17B6, HTR1A, IFT172, IGFN1, INPP4A, IRAK1, ISYNA1, IYD, JAM3, JPH1, JRK, KATNA1, KCNH7, KCNIP4, KDM6B, KIAA0319L, KIAA0586, KIAA1671, KIF11, KIF1C, KIF26B, KIF2C, KIF5C, KIFC1, KLF13, KLHDC2, KLHL24, KLHL5, KLHL6, KLK8, KNOP1, KRT79, KSR2, LAMB3, LARP6, LARP7, LDLR, LETM1, LGALS8, LGALSL, LIG1, LIG4, LINGO3, LMNA, LMX1B, LRBA, LRCH2, LRCH3, LRFN4, LRPPRC, LRRC43, LRRCC1, LRRFIP1, LRRIQ3, LRRTM2, LSM4, LTB4R2, LTN1, LYSMD4, MAD1L1, MADCAM1, MAP2, MAP4K5, MAP7D2, MAPKBP1, MARCHF10, MARCKS, MCAM, MCM7, MCOLN3, MDN1, MEFV, MET, METTL8, MIB2, MIER1, MKNK1, MLIP, MMP21, MMP24, MMS19, MPND, MPPED1, MRNIP, MROH2A, MRPL20, MRPS23, MSH2, MT-ATP6, MT2A, MTA1, MTERF4, MTMR10, MX2, MYADML2, MYCBP2, MYO1D, MYO1F, MYOCD, NAA25, NAGS, NAMPT, NBAS, NCAPG, NDUFS7, NDUFV3, NEBL, NFIC, NLRC3, NLRP7, NPAS3, NPHP3, NRAP, NTHL1, NUDT16, NUF2, NUP98, OAS3, OLIG2, OR5C1, OR7D4, OSBPL9, OXR1, P4HB, PAM16, PCBP1, PCDHB7, PCSK5, PCSK6, PCYT1A, PDE6A, PDLIM2, PDYN, PDZD8, PER1, PES1, PEX1, PFAS, PFKP, PHACTR1, PHACTR4, PHF21A, PHF8, PIH1D1, PIKFYVE, PKDREJ, PLA2G1B, PLCB1, PLEKHG7, PLK4, PLPPR3, PLXNA2, PLXNB1, PNPLA1, PNPT1, POF1B, POFUT2, PPFIA1, PPFIA2, PPIC, PPID, PPIG, PPME1, PPP1R12C, PPP1R1B, PPP4R1, PPT2, PRELID2, PREP, PRKACG, PRPSAP2, PSMB1, PTCD3, PTCHD1, PTGDR2, PUM1, PWP2, RAB3GAP1, RAF1, RANGAP1, RAP1GDS1, RASAL2, RASIP1, RASL11A, RASSF8, RBM38, RBM7, RBPJ, RELB, RFT1, RGS16, RIPPLY3, RLF, RNASEL, RNF123, RNF130, RP1, RP9, RPL29, RREB1, RRP12, RSBN1L, RSPH6A, RSPH9, RSPRY1, RTF2, RTN1, RTP2, SACK1B, SAMD1, SAMD11, SARM1, SCARF2, SCHIP1, SDK2, SEL1L3, SEMA3D, SEMA5A, SEMA6A, SENP6, SEPTIN9, SEZ6L, SFI1, SFTPB, SH3BP5, SHANK1, SHC2, SHROOM3, SIPA1L3, SLA, SLAIN1, SLC12A6, SLC16A14, SLC17A9, SLC1A3, SLC24A4, SLC25A21, SLC26A9, SLC27A3, SLC37A4, SLC46A1, SLC4A10, SLC4A7, SLC4A9, SLC60A2, SLC9A1, SLFN12, SLTM, SMAD7, SMARCC2, SMTN, SNAPC1, SNRNP200, SNRNP70, SNRPA, SNX4, SORBS1, SORBS3, SP100, SPAG11B, SPAG9, SPART, SPATA24, SPIRE2, SPTAN1, SPTBN4, SRCIN1, SREBF1, SRGAP2, SRP14, SSH1, SSH2, ST14, ST6GALNAC2, STAB2, STAG2, STAT1, STAU2, STT3A, STX2, STXBP1, SYNE2, SYNM, SYT13, TAB1, TAF1C, TAF4, TAGAP, TASOR, TASOR2, TBC1D19, TBC1D2B, TCEAL4, TCF15, TCP11, TCTN1, TDO2, TECTA, TERF1, TEX29, TGM1, THNSL1, THOC6, TIAM2, TMEM151B, TMEM87B, TMPRSS7, TMTC4, TNPO3, TNRC6C, TNXB, TPCN1, TRANK1, TRAPPC12, TRIM44, TRIM46, TRIM50, TRIP12, TRO, TRPC3, TRPM7, TSSK3, TTC17, TTC9, TUBB2B, TUBGCP3, TULP4, TXN, TXNDC5, UBE2F, UBN2, UBXN7, UGP2, UIMC1, URAD, URB1, USF2, USP18, USP24, USP40, USP54, VMA21, VMO1, VNN2, VPS13B, VPS13D, VSIG2, VSX2, WDFY2, WDR41, WNK2, WRAP73, WWC2, ZC2HC1A, ZC3H18, ZFPM1, ZFR2, ZFTA, ZIK1, ZMAT2, ZMYM6, ZNF100, ZNF155, ZNF227, ZNF318, ZNF334, ZNF473, ZNF518B, ZNF550, ZNF667, ZNF701, ZNF780A, ZNF786, ZNF791, ZNF91, ZP1, ZSCAN22, ZSCAN32, ZSWIM3, ZW10, ZYG11A

Column: pone.0293579.s001.xlsx-Supplementary_3-Unnamed_3
Caption: (XLSX)  Click here for additional data file
Genes (273): ABCD4, ACSL5, ADAM19, AKNA, AKT2, ANP32B, AQP10, ARHGAP10, ARMCX4, ARPC2, ASL, ATL2, ATP6V0C, B4GALNT3, BABAM2, BACE1, BBS4, BCLAF1, BCOR, BSN, C17orf67, CALD1, CARD10, CARMIL1, CCDC102A, CCSER2, CD1B, CDK20, CEBPE, CHMP2A, CIMAP3, CIRBP, CLPTM1L, CLTCL1, COL21A1, COQ6, CORO1B, CRB2, CRHR2, CSMD1, CSTF3, CSTPP1, CUL2, DBX2, DCAF4, DCAF8, DCD, DDX11, DEFB119, DNAJC10, DNM3, DPF1, DUSP8, DYNC1H1, ELOVL2, EN2, EPN1, EPS8L1, ESYT1, EXOSC9, F12, FAM162B, FAM240C, FAM81A, FBXW9, FLAD1, FOXN3, FSIP2, GABRA4, GCNT7, GEMIN4, GPBP1L1, GPI, GPR143, GPR174, GREB1L, GREP1, GRHL3, GRIN3B, GTPBP4, HCN1, HEATR1, HEBP2, HELLS, HIRIP3, HOXC13, IFT172, IRAK1, IYD, JAM3, JRK, KATNA1, KIAA0586, KIF11, KIF1C, KIF2C, KIFC1, KLF13, KLHL5, KLHL6, KNOP1, LAMB3, LETM1, LGALS8, LGALSL, LIG1, LIG4, LSM4, LTB4R2, LTN1, MAD1L1, MADCAM1, MAP2, MAP7D2, MAPKBP1, MCAM, MCOLN3, MDN1, MET, MIB2, MKNK1, MLIP, MMP21, MMP24, MPPED1, MRNIP, MROH2A, MRPS23, MSH2, MT2A, MTERF4, MYADML2, MYCBP2, NAMPT, NBAS, NCAPG, NDUFS7, NDUFV3, NLRC3, NTHL1, NUF2, P4HB, PCDHB7, PCSK5, PCYT1A, PDLIM2, PDZD8, PEX1, PFAS, PHACTR1, PHACTR4, PHF21A, PKDREJ, PLCB1, PLK4, PLPPR3, PLXNA2, PLXNB1, PNPLA1, POF1B, POFUT2, PPFIA2, PPIG, PPP4R1, PPT2, PSMB1, PTCD3, PTGDR2, PUM1, RAB3GAP1, RAF1, RANGAP1, RAP1GDS1, RASL11A, RASSF8, RBPJ, RELB, RNF123, RP1, RP9, RPL29, RREB1, RSBN1L, RSPH9, RTF2, RTP2, SACK1B, SAMD1, SARM1, SEL1L3, SEMA3D, SEMA5A, SEMA6A, SEPTIN9, SFTPB, SH3BP5, SHROOM3, SLC12A6, SLC16A14, SLC17A9, SLC1A3, SLC24A4, SLC25A21, SLC26A9, SLC37A4, SLC4A7, SLFN12, SLTM, SMAD7, SMARCC2, SNAPC1, SNRNP200, SNRNP70, SNRPA, SORBS3, SP100, SPAG9, SPTAN1, SREBF1, SSH1, STX2, STXBP1, SYT13, TAF1C, TAF4, TASOR, TBC1D19, TCP11, TCTN1, TDO2, TECTA, THNSL1, TIAM2, TMPRSS7, TMTC4, TNRC6C, TPCN1, TRAPPC12, TRIM46, TRO, TSSK3, TTC9, TUBB2B, TULP4, UBN2, URB1, USP40, VMO1, VNN2, VPS13D, VSIG2, VSX2, WDR41, WRAP73, ZC3H18, ZFR2, ZIK1, ZMAT2, ZMYM6, ZNF227, ZNF318, ZNF473, ZNF518B, ZNF667, ZNF701, ZNF791, ZNF91, ZP1, ZSCAN22, ZSCAN32, ZSWIM3, ZW10, ZYG11A

Column: pone.0293579.s001.xlsx-Supplementary_4-Unnamed_3
Caption: (XLSX)  Click here for additional data file
Genes (17): ABCD4, BABAM2, CCSER2, FAM81A, KIFC1, LAMB3, NDUFS7, PHACTR1, RAP1GDS1, RSPH9, SLC24A4, SLC4A7, SMARCC2, TMPRSS7, VMO1, ZC3H18, ZNF318

Column: pone.0293579.s001.xlsx-Supplementary_5-Unnamed_1
Caption: (XLSX)  Click here for additional data file
Genes (104): ABCD4, ACSL5, AKT2, ARHGAP10, ARPC2, ASL, B4GALNT3, BABAM2, CALD1, CARD10, CD1B, CHMP2A, CLASP2, CLTCL1, COQ6, CRB2, CSTF3, CUL2, DDX11, DNAJC10, DNM3, DUSP8, DYNC1H1, ELOVL2, EPN1, EXOSC9, F12, GABRA4, GPI, GRIN3B, GTPBP4, HEATR1, HERC3, IRAK1, IYD, JAM3, KIF2C, LAMB3, LETM1, LIG1, LIG4, LSM4, MAD1L1, MADCAM1, MCOLN3, MDN1, MET, MIB2, MMP21, MMP24, MSH2, MT2A, MYCBP2, NAMPT, NCAPG, NDUFS7, NDUFV3, NTHL1, P4HB, PCYT1A, PEX1, PFAS, PLCB1, PLK4, PLXNA2, POFUT2, PPT2, PSMB1, PUM1, RAF1, RANGAP1, RBPJ, RELB, RP9, RPL29, RREB1, SEMA3D, SEMA5A, SEMA6A, SEPTIN9, SHPK, SLC1A3, SLC24A4, SLC37A4, SMAD7, SMARCC2, SNRNP200, SNRNP70, SNRPA, SP100, SPTAN1, SREBF1, SSH1, STX2, STXBP1, TAF4, TDO2, TIAM2, U2AF1L4, VNN2, VSIG2, WDR41, ZMAT2, ZNF607

Column: pone.0293579.s001.xlsx-Supplementary_5-Unnamed_4
Caption: (XLSX)  Click here for additional data file
Genes (96): ABCD4, ACSL5, AKT2, ARHGAP10, ARPC2, ASL, B4GALNT3, BABAM2, CALD1, CARD10, CD1B, CHMP2A, CLTCL1, COQ6, CRB2, CSTF3, CUL2, DDX11, DNAJC10, DNM3, DUSP8, DYNC1H1, ELOVL2, EPN1, EXOSC9, F12, GABRA4, GPI, GRIN3B, GTPBP4, HEATR1, IRAK1, IYD, JAM3, KIF2C, LAMB3, LETM1, LIG1, LIG4, LSM4, MAD1L1, MADCAM1, MCOLN3, MDN1, MET, MIB2, MMP24, MSH2, MT2A, MYCBP2, NAMPT, NCAPG, NDUFS7, NDUFV3, NTHL1, P4HB, PCYT1A, PEX1, PFAS, PLCB1, PLK4, PLXNA2, POFUT2, PPT2, PSMB1, PUM1, RAF1, RANGAP1, RBPJ, RELB, RP9, RPL29, RREB1, SEMA3D, SEMA5A, SEMA6A, SEPTIN9, SLC1A3, SLC24A4, SLC37A4, SMAD7, SMARCC2, SNRNP200, SNRNP70, SNRPA, SP100, SPTAN1, SREBF1, SSH1, STX2, STXBP1, TAF4, TDO2, VNN2, WDR41, ZMAT2

Column: pone.0293579.s001.xlsx-Supplementary_6-Supplementary_6_9_potential_protein_subsets
Caption: (XLSX)  Click here for additional data file
Genes (9): AKT2, CARD10, IRAK1, NAMPT, RAF1, RELB, SMAD7, SMARCC2, SREBF1
